Paper: PMC6663557
Gene lists read by software from the paper's tables and supplementary files (Rummagene). Names were converted to human gene symbols, whatever the organism studied; row order is not kept.

Column: v1.xml-Table_1-Biological_Process_or_System
Genes (16): AFAP1, COL11A1, COL15A1, COL18A1, CYP1B1, FNDC3B, LOXL1, LTBP2, PAX6, PITX2, PLEKHA7, PMM2, SIX6, TBK1, TGFBR3, TMCO1

Column: v1.xml-Table_2-Disease
Genes (14): AFAP1, COL15A1, COL18A1, FNDC3B, GAS7, GMDS, LTBP2, PITX2, PLEKHA7, PMM2, SIX6, TBK1, TGFBR3, TMCO1
